Gene lists read by software from the paper's tables and supplementary files (Rummagene). Names were converted to human gene symbols, whatever the organism studied; row order is not kept.

Genes (5): CREM NRL IL6 MEF2B MMP14
Column: v1.xml-Table_2-Gene; v1.xml-Table_3-Gene

Paper: PMC13802070
